Paper: PMC5353968
Gene lists read by software from the paper's tables and supplementary files (Rummagene). Names were converted to human gene symbols, whatever the organism studied; row order is not kept.

Column: 13059_2017_1184_MOESM6_ESM.docx-0-ABCA5
Genes (18): ADAM33, APC2, C19orf33, ARHGEF19, CCDC78, CDK11B, CCDC88B, BTNL9, CDH15, ANO9, ADAM11, CDH23, CHRNG, ARRDC1, B3GNT8, CARD9, CCDC61, ATL2

Column: 13059_2017_1184_MOESM6_ESM.docx-0-CLEC4G
Genes (18): EFCAB10, GLB1L3, ICAM5, GCHFR, EXOC3L1, DNM1, INTS11, DKKL1, EME1, DDB2, FADS2, CPNE7, CNTNAP1, ADGRA1, GLB1L2, DENND6B, HHATL, GABBR1

Column: 13059_2017_1184_MOESM6_ESM.docx-0-IFNLR1
Genes (17): MAP3K12, KCNIP2, LAMP5, KCNAB1, LARP7, MAPK15, INSRR, MDGA1, MED11, KREMEN2, MMP25, MUC19, MYORG, MAST3, WDR97, MIB2, LRRC45

Column: 13059_2017_1184_MOESM6_ESM.docx-0-NCAPD3
Genes (18): PER2, NEK8, PTCH2, NDUFA3, PCDH8, PIEZO1, PPP3CC, PVALB, PSTPIP1, NTHL1, OBSCN, PRDM8, OBSL1, OPLAH, PTPRD, POU4F1, OSBP2, POLR2A

Column: 13059_2017_1184_MOESM6_ESM.docx-0-QRICH2
Genes (18): SLC18A2, RGS11, SEMA4G, RAD54L, SYDE2, SNAP91, SH2D6, RGL3, SOX15, SNAPC4, SAMD11, SCN3B, RPS6KA4, SEC14L1, RHBDL1, RECQL4, SUN2, SLC29A2

Column: 13059_2017_1184_MOESM6_ESM.docx-0-TERT
Genes (18): THBS3, TUB, XYLT2, TTBK1, WDR90, TEX10, TRIM66, VWDE, ZNF57, TSC2, YRDC, YPEL4, TONSL, VWA5B2, VPS9D1, WDR24, UNC5A, ZC3H12D

Column: 13059_2017_1184_MOESM6_ESM.docx-1-A2ML1
Genes (60): BET1, ALOX12, ADAM28, AGER, ARL5A, ADAM33, ATP8B3, ARMC9, ANKRD45, ACRBP, ASB12, ANKDD1A, ADAMTS14, ARVCF, BACE1, ANKRD24, ASIC3, ABHD12B, ADAM8, ATG9B, BRICD5, ANKLE1, ARHGEF19, ARHGEF40, ALPG, ADAMTSL4, ANKRD61, B3GNT9, ATL1, ARSD, ATP2A1, AURKC, ARHGEF17, ANPEP, AMN, AGAP2, ATRX, ANO8, ARF6, ADAMTS13, ANO9, ALPK1, BEST1, ARHGEF16, ADAMTS2, ARHGEF26, ADAMTS20, ATAD5, ADHFE1, ACBD4, BAIAP2L2, AKAP8, ADGRB2, ART5, ATP2C2, ALS2CL, ARHGAP40, ADAM11, APC2, ABHD14B

Column: 13059_2017_1184_MOESM6_ESM.docx-1-BRSK1
Genes (65): CLCN7, CELSR3, CLCNKA, CCDC88B, COL4A6, CAPN11, CCDC169-SOHLH2, COL4A3, POU2AF3, CD1D, CASKIN1, CCDC154, CALML4, CLASP2, CEP78, CNKSR1, CD47, CHPF2, CCDC142, CES3, CLYBL, CACNA1H, CAPN12, BTBD19, CPNE7, CCDC17, CCDC61, DRC2, TSPOAP1, CLCN2, CCDC183, CENPC, CDHR1, COX6B2, CLDN15, CAPN15, CARD10, BRSK2, DRC12, CCDC180, CCDC78, CDCA5, CATSPER1, CEP164, COG7, CNTNAP1, CHIC1, CACNB2, COL4A5, CNTN2, CKMT2, CLPSL2, CCDC150, CD48, CPNE1, COL11A1, CEL, CDAN1, CPAP, CLCNKB, CATSPER2, CLCN1, CARD9, CDC42BPG, CHI3L1

Column: 13059_2017_1184_MOESM6_ESM.docx-1-CRB2
Genes (60): ENTPD2, EDA2R, CRHR2, CRIP3, EGFLAM, DNMT3L, DAB1, EFCAB10, CYP4X1, DNAJB6, DGKQ, CYP4V2, DNM1, DVL1, ENG, GSDME, EPB41L4A, DLL1, DUOX1, EXOC3L1, DCDC2, DQX1, D2HGDH, EPS8L1, DNMT3B, DDX19B, ELMO3, LRRC75A, CSRNP3, EXTL1, DNHD1, CYP27C1, DLEC1, FAT2, CSPG4, DST, DGKD, DNAH11, CTC1, RIPOR3, EPN3, CRTC1, DET1, C1QTNF12, CUL7, ENOSF1, CYP2D6, EME1, DOCK3, ESYT3, FAM124A, EFCAB13, DIP2A, EXD3, CUBN, ECEL1, DGKE, DENND1C, DMC1, EVC

Column: 13059_2017_1184_MOESM6_ESM.docx-1-FAT4
Genes (64): HPN, IGSF1, GLT8D2, GANC, HAP1, GRHL1, GDPD3, GLB1L3, FBXO6, GRB14, H6PD, HMCN2, HPS1, GREB1L, HHIPL2, GRIP1, FMNL1, IFT140, FTCD, GARNL3, H4C8, GEN1, IGSF9, FCHO1, FSIP2, GRIK3, FBXO24, GRIP2, HSD3B7, FBN3, HEXD, FGFR3, HFM1, GRHL2, FRAS1, GUCA1B, HSPA12B, GAD1, GRTP1, FSD1L, GRIA4, IGFL2, GHDC, GRIA3, IDUA, FBXO48, GRM4, GBA2, GRK4, IFNLR1, GRIN3B, GABRQ, GLS2, GREB1, HHIP, GPR162, IFT172, QTMAN, HPD, FOXJ3, HSBP1L1, GLP1R, GLB1L2, GOLGA1

Column: 13059_2017_1184_MOESM6_ESM.docx-1-IL17RE
Genes (64): LRRC34, MAP3K10, MAP4K1, MATK, MED12L, LRRTM3, MCOLN2, JAK3, INPP5E, IQSEC2, LRP2BP, MAP6, KCNMB3, LOXL3, CARMIL3, LGI4, LEMD2, CCDC191, LAMA5, KREMEN2, ITGA2B, LDHD, KRABD3, L3HYPDH, KIF12, IL23A, KCP, LRCH4, LARP7, JAKMIP2, MAPK15, CEP126, DNAAF11, L3MBTL1, JPH1, INPP5J, KCND2, KIF25, LIFR, KLC3, MEGF6, MAP3K4, LLGL2, ITGB7, LEFTY1, ITGA7, MTARC1, LPXN, LTB, JAG2, KATNBL1, LRRK1, LAMC3, ITGB1BP2, MAMDC4, KLF4, MCTP1, KIAA1755, KNDC1, MEF2B, METAP1D, KAZN, LRRIQ1, LRP11

Column: 13059_2017_1184_MOESM6_ESM.docx-1-METRN
Genes (62): NFRKB, OSBP2, MTHFD2L, MPP4, MYH7B, NUDT8, NKAIN4, NPY1R, MUC19, NDUFAF6, MYO15A, SLC49A3, NIPAL2, IRAG1, MYO6, MMP25, MUC3A, OARD1, NLRP7, NKD2, NBEAL2, OC90, NAGS, MST1R, MMRN2, MTR, NEK8, OVGP1, NAPEPLD, NAALAD2, MIB2, MYH3, NEB, NEIL1, PADI3, OPLAH, PCSK4, OBSL1, MYBPC2, NME8, MX2, MTMR3, NOSTRIN, NPR1, OBSCN, MYO7B, METTL15, NBPF1, MMP24, NCR1, MYCBPAP, MTMR7, NOXA1, MTCP1, MLXIPL, PANK2, OPHN1, PAPLN, NPL, NADSYN1, MYO15B, NECAB2

Column: 13059_2017_1184_MOESM6_ESM.docx-1-PCSK5
Genes (64): PLXNC1, PTPN5, PRKCG, RAB11FIP3, RHPN1, RBP5, PTPRN, PDZD4, R3HDM2, RGL3, DISP3, POU6F1, PIGG, PHF21B, PNPLA5, RFTN2, RASGRP2, PHKA2, RBM11, RDH16, PPP1R9A, PNKD, PLA2G6, SAXO4, RNF212, RNF149, PLXNB3, PHC2, RHBDL1, PHKA1, PSMB10, PRODH, PLXNA3, PRICKLE4, RAPGEF4, PLEKHA7, RALGPS1, PLEKHN1, RET, PILRB, PHACTR1, PLA2G3, PLEKHH1, PRPF40B, PIK3IP1, PDK1, PLCB4, PHGDH, PIEZO2, QRICH2, PSD, RAPGEF5, RASIP1, RELT, PIF1, PLEKHA6, RALGAPA1, PTH1R, RANBP17, RASAL1, RAB17, PDE6B, RAD54L, RNF112

Column: 13059_2017_1184_MOESM6_ESM.docx-1-RNF39
Genes (64): SLC52A3, SHISA6, SLCO1A2, SOX15, SNTG2, SPATA18, AFG2B, SLC15A2, SLC39A5, SLC45A3, SLC5A9, SRGAP3, SIK2, SLMAP, SS18L1, SGSH, SNAPC4, SLFN13, SGSM1, SEC31B, SLC25A28, SLC7A3, SLC2A11, SLC39A4, SERPINF2, SEMA4D, SPEG, SBK2, SERHL2, SLC16A11, SCUBE1, SH2D5, SLC13A4, SLC22A31, SEC14L6, SLC4A11, SLC1A4, SPINK1, SLC22A5, SH2D3A, SLC2A4, RYR2, SPAG4, SEMA5B, SLC18A2, SKIDA1, SLC9A5, SLC38A3, SPOCD1, SOX13, SLC44A5, SLC7A10, SLC29A4, SLC2A8, SSC4D, SH3RF2, SP140L, SLCO4A1, SNX32, SLC22A3, SH2D2A, SCUBE3, SFPQ, RRAGB

Column: 13059_2017_1184_MOESM6_ESM.docx-1-ST6GALNAC2
Genes (65): TRIM46, TMEM253, TBC1D8, THNSL2, TTC28, TRIML2, UBN2, SYTL4, TET2, VENTX, TEC, UVSSA, SMIM43, TPCN2, TTC12, THBS3, SUN1, UNC13D, TM4SF19, TERT, TARBP1, STAC3, TRAF2, TMEM145, USE1, USP9Y, UQCC1, TSGA10, TIRAP, THBS4, TTN, TEX9, TNNI1, UGGT2, TBC1D26, TMEM74B, SYCE1L, TONSL, TRMT13, TGM1, STK38, STEAP2, TULP2, TPCN1, TMC4, TRAIP, USP20, SLC68A1, NEMP1, SYT6, SULT1A2, VASH2, TBXAS1, SUN2, TSPAN11, USP45, TNK1, CFAP46, TLE6, FYRD1, TBX6, TNXB, TAPBPL, TTC17, STXBP5

Column: 13059_2017_1184_MOESM6_ESM.docx-1-VILL
Genes (41): ZDHHC23, WNK4, WDR17, VPS9D1, XKR5, ZFPM1, ZDHHC19, ZNF276, ZNF418, ZNF789, ZFR2, VSIG10L, ZNF765, VIPR2, ZSCAN10, ZNF236, XDH, ZSCAN23, ZSCAN22, ZMAT1, ZNF280C, ZNF354C, ZFHX3, ZBBX, ZSWIM5, WRN, XRCC3, WIF1, ZP1, SKIC8, ZYG11A, ZNF275, ZSWIM8, WDR86, ZDHHC1, ZNF90, VSIG2, ZIC3, VPS41, VWDE, ZBTB49
